Source: Rummagene, which extracts columns of genes from supplementary tables. Genes are given as human symbols even where the study used another organism, and not in the table's order.

Genes (231): AAK1, ABL1, ABL2, ACVR1, ACVR1B, AKT1, AKT2, AKT3, ALK, AURKB, AURKC, AXL, BLK, BMPR2, BMX, BRAF, BRSK1, BRSK2, BTK, CAMKK2, CDC42BPG, CHEK1, CHEK2, CIT, CLK1, CLK2, CLK3, CLK4, CSF1R, CSK, DAPK1, DCLK1, DCLK2, DDR1, DDR2, DYRK1A, DYRK1B, DYRK2, DYRK3, DYRK4, EGFR, EIF2AK2, EIF2AK3, EPHA1, EPHA2, EPHA3, EPHA4, EPHA5, EPHA6, EPHA7, EPHA8, EPHB1, EPHB2, EPHB3, EPHB4, ERBB2, ERBB4, ERN1, FER, FES, FGFR1, FGFR2, FGFR3, FGFR4, FGR, FLT1, FLT3, FLT4, FRK, GAK, GRK2, GRK3, GRK4, GRK6, HASPIN, HCK, HIPK1, HIPK2, HIPK3, HIPK4, IGF1R, INSR, INSRR, IRAK1, IRAK4, ITK, JAK1, JAK2, JAK3, KDR, KIT, LATS1, LATS2, LCK, LIMK1, MAP2K1, MAP2K2, MAP2K3, MAP2K5, MAP2K7, MAP3K1, MAP3K10, MAP3K11, MAP3K19, MAP3K2, MAP3K20, MAP3K3, MAP3K4, MAP3K5, MAP3K9, MAP4K1, MAP4K2, MAP4K4, MAP4K5, MAPK10, MAPK8, MAPK9, MAPKAPK2, MAPKAPK3, MAPKAPK5, MARK1, MARK2, MARK3, MARK4, MELK, MERTK, MET, MINK1, MKNK1, MKNK2, MST1, MST1R, MUSK, NEK1, NEK2, NEK3, NEK4, NEK9, NIM1K, NLK, NTRK2, OSR1, PAK1, PAK2, PAK3, PAK4, PAK5, PAK6, PASK, PBK, PHKG1, PHKG2, PIK3CA, PIK3CB, PIK3CD, PIM1, PIM2, PIM3, PKD1, PKD2, PKN1, PKN2, PKN3, PLK1, PLK2, PLK3, PLK4, PRKCD, PRKCE, PRKCH, PRKCI, PRKCQ, PRKCZ, PRKX, PTK2, PTK2B, PTK6, RAF1, RET, RIPK2, ROCK1, ROCK2, ROS1, RPS6KA1, RPS6KA2, RPS6KA3, RPS6KA4, RPS6KA5, RPS6KA6, SGK1, SGK2, SGK3, SIK2, SIK3, SLK, SRC, SRM, STK10, STK24, STK25, STK26, STK3, STK33, STK38L, SYK, TAOK1, TAOK2, TAOK3, TEC, TEK, TLK1, TLK2, TNIK, TNK1, TNK2, TSSK1B, TSSK3, TTBK1, TTBK2, TTK, TXK, TYK2, TYRO3, ULK1, ULK2, ULK3, WEE1, WNK1, WNK2, WNK3, ZAP70
Column: au5c01161_si_001.xlsx-1_Kinase_assays_of_7_400-Kinase

Paper: PMC12648285
